Paper: PMC10683147
Gene lists read by software from the paper's tables and supplementary files (Rummagene). Names were converted to human gene symbols, whatever the organism studied; row order is not kept.

Column: 12889_2023_Article_16764.nxml--Variables
Caption: The analysis results revealed that the minor gene expression types of rs1**4**  Association between Genes and Affective Psychosis using Generalized Estimating EquationsYDepressive disorderANK3BDNFCACNA1CGRID1Bipolar disorderSIRT1
Genes (14): CACNA1C PER3 BACE1 ANK3 COMT SIRT1 IGF1 BDNF GRID1 TPH1 SHANK3 TLR4 TENM4 CRHR1

Column: 12889_2023_Article_16764.nxml--Gene
Genes (5): SIRT1 GRID1 CACNA1C ANK3 BDNF

Column: 12889_2023_16764_MOESM1_ESM.docx-0-Table_S1_Genes_type_associated_with_affective_psychosis_1
Caption: associations with affective psychosis phenotypes from the peer-reviewed biomedical literature indexed in PubMed (Table **S1**)  Supplementary Material 1
Genes (12): ANK3 BDNF TPH2 LHPP TENM4 AVPR1B CRHR1 CACNA1C CSF2RB CACNB2 SYNE1 TPH1
